Paper: PMC11079037
Gene lists read by software from the paper's tables and supplementary files (Rummagene). Names were converted to human gene symbols, whatever the organism studied; row order is not kept.

Column: 41598_2024_61000_MOESM2_ESM.xlsx-TFs-ID
Genes (67): AR, ARNT, ATF4, ATM, BRCA1, COPS5, DNMT1, E2F1, E2F3, EGR1, EP300, EPAS1, ESR1, ESR2, ETS1, ETS2, FOXC2, FOXM1, FOXO1, FOXO3, FOXQ1, GATA2, HDAC2, HDAC3, HDAC4, HDGF, HEXIM1, HIC1, HIF1A, HIPK2, HNF1A, HOXB7, HTATIP2, ID3, ING4, JUN, KLF4, LMO2, LYL1, MEF2C, MYC, NFKB1, NKX3-1, NR1H4, PGR, PTTG1, RB1, RELA, RUNX1, RUNX2, SMAD3, SP1, SP3, STAT3, TAL1, TCF4, TEAD4, TFAP2A, TP53, TRAF6, UHRF1, VHL, WT1, XBP1, ZFP36, ZFP36L1, ZNF24
